Gene lists read by software from the paper's tables and supplementary files (Rummagene). Names were converted to human gene symbols, whatever the organism studied; row order is not kept.

Genes (39): SLC1A5, USP34, LRRC47, PRKDC, PCBP2, ACTB, RANBP2, SIRT1, DDB1, UBR4, RAB10, CTNND1, KRT1, SLC25A6, DNAJC7, COPS2, UBE2O, MCM6, OTUB1, NDRG3, NOC2L, MCM7, H3-3B, FANCI, MIB1, UBR5, MARCHF7, TIMM23, NAT1, USP26, MDM2, NUP93, RPS18, H2BC15, FLNA, STUB1, NUP160, PTRH2, USP9X
Column: 41467_2024_52201_MOESM1_ESM.pdf-1-protein_names

Genes (88): JOSD2, USP38, USP2, USP7, USP13, ZUP1, USP48, USP49, USP17L13, USP9Y, USP53, USP32, USP14, CYLD, ATXN3L, ZRANB1, USP51, USP46, USP15, OTUD7B, USP20, USP29, OTUD5, OTUD3, USP43, USP18, BAP1, USP26, USP42, USP21, USP37, UCHL5, USP1, USP39, JOSD1, USP33, OTUB2, USP4, PAN2, USP40, USP3, BRCC3, USP28, EIF3H, USP44, USP45, USP36, COPS6, USP24, USP35, USP17L10, MYSM1, USP30, USP9X, USP17L12, USP17L5, USP8, OTUD4, USP19, USP47, YOD1, USP25, EIF3F, USP22, ATXN3, COPS5, UCHL1, UCHL3, USP54, USP5, USP50, USP10, TNFAIP3, USP12, USP11, OTUB1, USP31, OTUD1, USP17L2, PARP11, USP16, STAMBP, USP17L11, USP34, USP17L15, USP6, PSMD7, VCPIP1
Column: 41467_2024_52201_MOESM4_ESM.xlsx-Sheet1-Unnamed_2

Genes (86): EIF3H, USP37, YOD1, USP32, USP30, USP45, USP48, USP25, OTUD3, USP50, PAN2, TNFAIP3, USP51, USP22, USP31, USP33, UCHL5, USP17L12, USP26, USP40, PARP11, USP2, OTUD5, USP21, USP17L11, USP28, USP17L13, CYLD, USP3, USP8, OTUB2, UCHL3, USP18, OTUB1, USP53, USP5, USP16, USP11, MYSM1, OTUD7B, USP47, UCHL1, USP35, USP20, USP6, USP13, USP39, JOSD1, PSMD7, USP54, USP38, JOSD2, COPS6, USP7, USP19, STAMBP, USP43, EIF3F, USP1, USP46, USP14, VCPIP1, USP9Y, USP17L5, USP29, COPS5, USP44, BAP1, USP34, USP15, USP42, ATXN3L, USP36, USP12, USP4, USP9X, ZRANB1, USP10, USP24, USP49, OTUD4, USP17L15, USP17L10, USP17L2, OTUD1, BRCC3
Column: 41467_2024_52201_MOESM5_ESM.xlsx-Colony_information_assay-Unnamed_1; 41467_2024_52201_MOESM8_ESM.xlsx-Figure_1-Unnamed_0

Genes (87): USP39, USP50, JOSD2, USP13, TNFAIP3, USP20, USP24, USP3, USP22, STAMBP, EIF3H, JOSD1, USP4, USP14, USP54, UCHL5, YOD1, USP6, OTUB1, COPS6, USP26, CYLD, USP5, USP17L15, UCHL1, USP17L11, USP35, USP25, USP53, BRCC3, USP51, USP9Y, USP11, BAP1, USP15, USP30, MYSM1, USP46, USP17L2, USP43, USP45, PSMD7, UCHL3, OTUD1, COPS5, OTUD3, OTUD4, USP17L12, OTUB2, USP17L10, USP33, USP21, USP34, USP17L5, VCPIP1, USP17L13, USP29, USP38, OTUD7B, USP44, USP40, USP12, ZRANB1, EIF3F, USP9X, USP37, USP36, USP49, ATXN3L, USP2, USP16, USP28, PARP11, USP42, USP8, USP19, USP31, PAN2, USP10, USP47, OTUD5, USP1, USP48, ATXN3, USP7, USP32, USP18
Column: 41467_2024_52201_MOESM6_ESM.xlsx-Sheet1-Unnamed_1; 41467_2024_52201_MOESM8_ESM.xlsx-Figure_1-Unnamed_8

Genes (5): EIF3F, USP4, USP17L5, USP5, PAN2
Column: 41467_2024_52201_MOESM8_ESM.xlsx-Figure_1-Unnamed_16

Genes (5): USP17L13, USP17L11, UCHL5, UCHL1, USP6
Column: 41467_2024_52201_MOESM8_ESM.xlsx-Figure_1-Unnamed_18

Paper: PMC11385750
